Paper: PMC11528229 (part 1 of 2)
Gene lists read by software from the paper's tables and supplementary files (Rummagene). Names were converted to human gene symbols, whatever the organism studied; row order is not kept.

Column: mmc3.xlsx-Inf__vs_Inf-_bothSexes-ensembl_ID
Genes (436): SPECC1L, ICA1L, ADAM28, C6orf47, PPP1R26, WBP1, PXMP4, RGS13, VHL, CRISP2, REDIC1, PDE5A, DYNLL2, VIL1, ANXA9, COL10A1, NUDT16, LRRC20, PLEKHH1, MEOX2, MMP23B, PWWP2B, SLC25A25, TMEM185A, KAT14, P2RY11, LRRC45, ALDH1B1, CCR4, SNN, LEPR, FGD5, SSTR3, RASGEF1A, COL6A6, EMC10, RAP2A, GRAMD1C, SPN, SLC17A9, FOXO3, SLC61A1, IRF2BPL, EHBP1L1, RAB27B, CYP20A1, TTC22, VASH2, SLC35B2, ZSCAN23, KIRREL3, APC2, ABHD17A, CALB1, IL4R, OCLN, RRP9, KAT2A, NETO1, CDC42BPG, C5orf34, SCML1, PFKFB2, KBTBD6, SPSB2, NUCKS1, FRA10AC1, ARL4C, FAM53B, ZNF768, TMUB1, TSLIG3B, B4GALT5, PIP4K2B, TMEM250, SLC18B1, ALKBH5, SEMA4C, ITIH2, MBNL3, ANO6, SNRPD3, GPR151, ITGB3, MGAT3, RRP36, EEF1AKMT3, HDAC2, DVL1, ARRDC5, JOSD1, PLIN4, CFAP141, WASL, MEPCE, CBS, C5orf58, BRSK2, CD177, CD3E, NAPA, APOL4, GBP6, MARCO, APH1A, GREB1L, SH3BP5L, NPIPB2, KLB, GIPC1, OTUB2, SLC15A3, DAB1, LCK, ERVK3-1, ATG101, C1orf115, SYN2, CEBPA, TMOD1, WDR49, FOXD4L5, ABCG8, RRBP1, ZNF316, SNPH, SMNDC1, CSRNP1, SOCS3, TMA7B, LAMP1, IRF2BP1, LOC102724023, CD8A, INAFM2, CCDC88B, WWTR1, ENDOD1, RNF125, TEF, VSTM5, CIBAR1, WDR82, TTF2, KIFC3, CCDC141, OR2A1, GNAZ, IL21R, TAS2R30, TTLL1, NIBAN2, EMILIN1, EIF4B, TIGIT, GUCY1A1, KLF13, CD163, MXRA8, TSPAN9, PLEKHA2, RAP2B, C1orf21, DFFA, KDELR3, RLN2, SESTD1, RHOBTB1, IER5L, WNT16, ITGB5, ZNF513, OTUD7B, RARB, ARID3A, LRRC4, PTGIR, TCTN1, MT1X, CCDC102A, FUT7, PRG4, ADAP1, THTPA, NEK8, PDZD4, SCG3, TAF11L2, ANKHD1-EIF4EBP3, S1PR1, LRFN4, PTPN14, CD74, ATMIN, MATK, CENPB, ASCL2, UNC5A, SAMD15, MFHAS1, CTTN, LDB2, SNX12, PRSS57, URGCP, TRIM41, FAM217A, INO80E, EPSTI1, CPSF6, TIPE1, NAALAD2, FAM43A, ZNF469, SCRN1, UCK2, PDE3A, CLSTN3, CD80, ICMT, PARP15, CCNF, SCRT2, IER3, MYH4, SLC1A3, WDR17, SLC35F4, KCTD11, ZCCHC3, GIMAP6, RRP12, RAB40C, CCL5, ZFP3, HRNR, TIMM9, ZC2HC1A, ZBTB47, ITGB7, ZNF787, SERPINI2, ABRA, RRP7A, METAP1D, IL31RA, MAFK, SCD, ZNF580, S1PR5, GFER, RUNDC3B, FSTL1, PGAP1, MFAP3L, FAM117B, NTN3, HNRNPA0, BBC3, DHCR7, PCBP4, MAPK11, GZMH, WBP2NL, ANGPTL3, CD247, PTGDR2, KHDRBS2, ITPRIPL1, UGCG, COL4A3, ZNF208, GPHN, RGPD2, RAD21, ZBTB7B, DBN1, GPR68, RAB11FIP3, LURAP1, CCSER1, HBD, LFNG, CLDND2, CEBPE, EBP, SH3TC2, FN1, METTL25B, UHRF1, FAM153A, GPR22, LETM1, GGT1, MON1A, ROM1, BTG1, RMI1, CRACR2B, LTBP1, ANGPTL1, NLRP3, FBXL2, ATXN7L3, SELP, B3GAT2, FBXL19, SPSB1, SUN2, DLG2, RBM27, SYT11, GBP1, SPICE1, ITPKC, CD151, CCR5, ATP2C2, NIPAL3, PPFIA3, CHSY1, STOM, CCDC78, HSPA1L, HIC2, WDR27, DLG3, TSPYL5, RNF168, GRAMD4, B4GAT1, CACNG6, DNALI1, SMAD9, POFUT4, SEC14L5, FAM131B, HMCN1, ANK3, TIGD5, MLC1, EOMES, CAD, PPARG, HBG1, SLC52A2, NT5DC1, ACKR4, SMC1B, PDE7B, KCNMB3, SHTN1, ARHGAP30, NIBAN1, YOD1, DNLZ, SPHK1, PGPEP1, ADORA2A, FGFRL1, LRRC63, PRKG1, KIF3C, HTRA1, OR2A7, SCUBE3, DEFA3, TAMALIN, SLC25A15, PJA1, CALHM6, RING1, RTEL1, KISS1R, FAT4, WBP11, FBXL14, RETREG3, EHD3, ABCA10, LAMB3, GNA15, FAM20B, CD8B, B3GALT6, RGPD1, CTAGE6, PLEKHF1, PRX, GZMM, SEMA6B, MBD3, CHD1L, MTMR7, IFFO2, PALM2AKAP2, OSMR, CCDC80, UCP2, C11orf65, COL6A3, PRSS23, KBTBD11, MYLK, ATP8B2, EPS8L1, CSRP2, PAQR7, PTGDS, GLYATL2, RETN, RGS17, ZBED5, RRP8, DOK2, TAS2R31, ZNF579, ATF3, GPR55, C1orf216, NELFB, GPC5, CTDSPL, JAM3, PAIP2B, IL15, CBLB, INAFM1, MEX3D, TACSTD2, CCR8, CD59, AKAP6, METTL24, PRR33, CEP57L1

Column: mmc3.xlsx-Inf__vs_Inf-_bothSexes-gene_Symbol
Genes (438): EHD3, ATF3, TAS2R30, CCNF, CPSF6, OR2A1, MEOX2, CCDC141, FOXD4L5, KAT2A, INO80E, PPARG, TACSTD2, ZBTB7B, ANKHD1-EIF4EBP3, KBTBD11, KCNMB3, DBN1, SMNDC1, CCDC78, WBP1, B3GALT6, NELFB, PRX, ATP2C2, GPHN, HTRA1, GZMM, SAMD15, CALB1, RAP2B, CENPB, DFFA, ZNF768, SLC61A1, PXMP4, PTPN14, ZNF316, CTAGE6, SLC15A3, PIP4K2B, RARB, TEF, PPP1R26, DLG3, CLDND2, AKAP6, TAMALIN, LAMB3, WDR82, ATMIN, TCTN1, TTLL1, DNLZ, PAIP2B, TTC22, ROM1, ACKR4, EBP, ATP8B2, PCBP4, C5orf34, WDR49, BTG1, LTBP1, IRF2BPL, TSPYL5, METTL24, SLC18B1, SLC35B2, EMC10, FAM217A, SEC14L5, NEK8, S1PR1, ARID3A, CEBPE, RRP7A, RRBP1, KIFC3, TSLIG3B, TMEM185A, RMI1, SPHK1, METAP1D, NAPA, ATG101, DEFA3, NLRP3, PRSS57, ITGB7, TIMM9, GIMAP6, CTDSPL, RING1, FN1, ZNF208, SCUBE3, FBXL19, APOL4, CD8A, CD163, IL21R, FRA10AC1, WBP11, PJA1, NUCKS1, CTTN, FAM53B, PDZD4, KBTBD6, GBP6, HSPA1L, FAM20B, C1orf21, PALM2AKAP2, SLC17A9, VSTM5, SLC52A2, FBXL2, PDE3A, C1orf216, PLEKHF1, POFUT4, SNN, ARL4C, GRAMD4, LFNG, THTPA, VASH2, SELP, CD59, ALDH1B1, SCRN1, EPS8L1, CHD1L, DLG2, CSRNP1, MTMR7, PFKFB2, RGS17, SESTD1, CDC42BPG, CD3E, CEP57L1, TMUB1, DOK2, PARP15, NT5DC1, SPSB2, CCL5, ANXA9, CRACR2B, LURAP1, KHDRBS2, ZBTB47, CRISP2, HBD, TAF11L2, FUT7, PRSS23, PLEKHA2, LRRC4, BBC3, CSRP2, URGCP, WBP2NL, SLC35F4, CFAP141, DHCR7, UHRF1, GNAZ, MGAT3, ATXN7L3, KCTD11, GBP1, SLC25A25, GREB1L, APC2, RAD21, JOSD1, GNA15, ENDOD1, NIBAN2, SH3BP5L, LRRC45, SNX12, RNF125, IER5L, HNRNPA0, IRF2BP1, CCDC102A, TIGIT, COL6A6, EHBP1L1, PAQR7, PDE5A, SNRPD3, FAT4, HDAC2, TRIM41, CD74, LDB2, LAMP1, YOD1, TSPAN9, SCRT2, LRFN4, STOM, OSMR, ANK3, KIRREL3, SPSB1, KISS1R, GRAMD1C, SCG3, CYP20A1, B3GAT2, FAM117B, ANO6, ADAP1, LETM1, LCK, C11orf65, CCR5, EIF4B, ALKBH5, RHOBTB1, RAP2A, RRP9, PPFIA3, CD8B, MEX3D, CACNG6, GIPC1, GLYATL2, ABCA10, EEF1AKMT3, ADORA2A, ANGPTL1, PGPEP1, MAFK, OCLN, SLC25A15, PTGDS, FAM43A, ITGB5, HMCN1, VIL1, PTGDR2, ABRA, ZCCHC3, PWWP2B, COL10A1, SLC1A3, IFFO2, REDIC1, FSTL1, PRG4, CBLB, FOXO3, TAS2R31, SCML1, RGPD1, RAB11FIP3, MEPCE, NPIPB2, FAM153A, UNC5A, FGFRL1, RAB40C, SEMA6B, TIPE1, DYNLL2, ERVK3-1, SMC1B, NUDT16, VHL, RBM27, MBNL3, OR2A7, ZSCAN23, MAPK11, GPR151, MYLK, WWTR1, SERPINI2, ASCL2, DAB1, GZMH, ABHD17A, SPECC1L, RRP12, INAFM2, CIBAR1, IER3, GPR55, KLF13, MXRA8, KDELR3, RLN2, OTUB2, NIPAL3, ICMT, TAS2R14, JAM3, NCOR2, KAT14, CCSER1, PDE7B, LOC102724971, ABCG8, RAB27B, RTEL1, RUNDC3B, EPSTI1, LRRC63, ICA1L, MFHAS1, HBG1, SEMA4C, UCP2, MON1A, GGT1, RASGEF1A, ITPKC, OTUD7B, ZNF513, EOMES, PGAP1, MYH4, NAALAD2, CD177, COL6A3, INAFM1, P2RY11, GUCY1A1, S1PR5, NTN3, ARRDC5, LRRC20, RETN, TMEM250, CD151, ITIH2, RGPD2, SMAD9, CEBPA, NIBAN1, RNF168, LEPR, ZNF787, NETO1, GPC5, UGCG, GPR22, CD247, IL15, B4GAT1, SH3TC2, RRP36, ZFP3, CCR4, KIF3C, ZC2HC1A, DVL1, RRP8, HIC2, COL4A3, C6orf47, MFAP3L, FGD5, MARCO, DNALI1, MBD3, ANGPTL3, PRKG1, ADAM28, RGS13, KLB, SSTR3, ARHGAP30, IL4R, TMOD1, LOC102724023, ZNF469, WNT16, CLSTN3, MATK, CAD, UCK2, FAM131B, SPN, GFER, RETREG3, MLC1, WDR17, ITGB3, SNPH, METTL25B, B4GALT5, CCDC80, WASL, PRR33, GPR68, C1orf115, PLIN4, SPICE1, WDR27, ZBED5, CCR8, CD80, CALHM6, IL31RA, C5orf58, SCD, MMP23B, FBXL14, TTF2, CCDC88B, EMILIN1, ITPRIPL1, HRNR, TIGD5, ZNF580, SOCS3, BRSK2, APH1A, SYT11, SUN2, PLEKHH1, ZNF579, PTGIR, CHSY1, SYN2, SHTN1, CBS, MT1X

Column: mmc3.xlsx-Additional_models_bothSexes-id
Genes (723): SLC27A4, S1PR5, IER3, CCL2, ZNF286A, C9orf72, DNAJC14, CD8A, LMLN, KYAT3, CDC42BPG, ATG101, LURAP1, EOMES, PBX2, HROB, CTDSPL, KIAA1549L, C6orf47, BTG1, GPR22, AGL, GZMH, IL18R1, THTPA, DHRS2, SERPINI2, GP2, CENPB, SMAD6, PTGDR2, ABRA, SEPTIN12, NIBAN2, AATF, URGCP, TCP11, MCRIP1, ADRB2, SLC15A3, SURF6, COLQ, TIPE1, SH3BP5L, PYGB, CTSG, ERVK3-1, OTUB2, TWIST2, CSRNP1, EZR, MSN, SLC35B2, SNN, SMNDC1, LRFN4, RNF168, ADRA2A, CLTC, LARP1B, GRM6, USP40, BBS4, S100A11, CACNG6, GPHN, SEMA6B, TSPYL1, ITGB7, SLC6A15, GNL1, DPAGT1, SMIM35, CHM, ASB13, MBD3, SPOCK2, PTH1R, CD74, FAS, GFRA4, PCBP4, GUCY1A1, PTBP2, ATMIN, DEFA3, SEC24D, G6PC1, CTU2, MOCS2, HBG2, MIEN1, MYLK, TSR2, RRBP1, MATK, SCRN1, RCC2, PDE3A, CACNA1H, MCRS1, PAIP2B, ZNF579, DONSON, RNF17, FCF1, DDRGK1, FLYWCH2, C5orf58, IRF2BPL, PCDHA10, UCP2, IGFBP2, NRBF2, TIMM9, OTOF, ZSCAN23, OCLN, C1QTNF2, ARRDC5, CCDC39, HIC2, BBC3, RYR1, UNC13B, SYT12, SLC3A2, IER5L, RGS17, METAP1D, TEKTL1, MTMR7, NKX2-8, SH3TC2, NAPA, CD99L2, FGFRL1, GNA15, AP1S1, GABRD, DDX54, GPR68, HDAC11, VMA21, ASCL2, GNL3L, HMCES, OGFOD3, LRRC63, AGFG2, KCTD11, ZNF513, EIF4B, DVL1, CD59, RAB40C, ARHGEF4, VASH2, DLG3, PTGDS, EHD3, CHAC1, ANKRD61, PTH2, LRRC20, SLC18B1, SUN2, CFAP141, C1orf105, HMCN2, SCD, CPSF6, VHL, IFFO2, CLOCK, RETN, CCDC102A, PDE5A, PHOX2B, FSTL1, GLYATL2, FAM217A, CHD3, SNX12, FN1, SAMD1, ATXN7L3, ZWINT, TEF, OTUD7B, RAB14, RRP8, RBBP9, CDHR5, ZNF536, GRK5, PABPN1, ACKR4, ATP8B2, FBXL19, BRSK2, LRAT, IL21R, TDRD1, ZBTB22, KRTAP10-9, FAM131B, CCDC88B, OR5H14, ADORA2A, ODF2, CCL5, CD163, ROM1, KCNMB3, PGPEP1, DNLZ, FXR2, CCDC141, ALDH1B1, CA2, TNFAIP3, DLGAP5, P2RY13, FBXL14, C1orf216, RBMXL3, NALCN, APC2, GRID2IP, RBM12, DHRS13, KAT14, RING1, ADAP1, WDR17, NAALAD2, PRX, LENG1, TIMM29, ABCG8, PWWP2B, TCTN1, LCK, HMX3, IRF2BP1, ODAD4, CD151, HS6ST1, WBP1, ABHD17A, ADAMTS2, MORN3, CTBS, GIPC1, RICTOR, TACSTD2, CCR4, ATF4, C11orf65, SLC13A1, CEBPE, TAF8, ZBED5, CHD1L, B3GALT6, TRAPPC5, RRP36, IL4R, SPSB1, EBP, ITGB3, MEPCE, ZNF208, HBD, CTAGE6, GTF2F1, SLC61A1, SCARB1, FAM20B, GGT1, OR2A7, TRIM41, GFER, UNC5A, ZNF787, WBP11, INIP, PAQR7, ARHGAP30, EPS8L1, PSKH2, CLSTN3, ALKBH5, MYH4, TTBK1, AP5S1, LRRC4, PDIA4, GRIN1, ABHD15, NUDT16, TMED8, DAB1, RGPD2, EPSTI1, PCDHA13, RAP2B, GRAMD1C, SOCS7, SCML1, SIX2, ARPC4, SPTLC3, KCNJ18, GOT2, RAP2A, RRP9, KLB, ANGPTL3, FGFBP2, NCAPG2, DZIP3, CCR5, RARB, ZNF784, DAW1, CHADL, PLEKHF1, ARSI, CHSY1, ZNF768, WDR82, AAR2, MUC5B, HOXA7, TSPYL5, TULP3, TSPAN9, ZFP91, HNRNPA0, DPYSL5, ZBTB47, GTPBP6, GIMAP6, ICMT, RRP12, ANK3, CHRNA1, CDC37, SLC6A3, C3orf18, ANXA9, RAD21, INAFM1, HDAC2, DOK2, NTN3, TPM3, SOCS3, KBTBD11, CNTN1, ZNF721, CD80, SLC17A9, PCLO, SOX8, CREBL2, SPHK1, IGFBP3, DDX23, HEMK2, TMEM185A, MBNL3, KIFC3, TTLL1, YOD1, ADGRG7, BAP1, KLF13, UGCG, APOL4, DBN1, SPTLC2, MT1E, THUMPD2, SNRPD3, JOSD1, SUMF2, ATF3, CPSF1, SCAMP3, FADS6, CLDND2, FAM53B, AKR1B1, SLC25A25, KIF3C, CX3CR1, GREP1, KAT2A, CCDC78, DYNLL2, SPTY2D1, EMILIN1, DHCR7, PXMP4, CCSER1, HSPA1L, SEC14L5, TMEM102, PEX26, MFAP3L, KIRREL3, CCDC80, OVOL1, ZBTB7B, B4GALT5, USE1, HDGFL2, NLRP3, NIPAL3, LGALS3, HNRNPA1L3, TNK2, GPR151, CD247, TMEM275, TCF19, CYP2R1, KCTD15, ZNF101, FADS1, PTGS2, ENDOD1, PPARG, SOS1, ITPKC, IL15, OR2A1, TIGD1, PARP15, ICA1L, TMEM248, LAMP1, TSLIG3B, PTGIR, SON, P2RY11, RRP1, RTN4RL2, ARL4C, NHLH2, PRKG1, ITPRIPL1, TRIM35, BANK1, POFUT4, MMP23B, BCL7C, CRACR2B, LRRC45, RBM27, AEN, GPC5, PLD5, LOC102724023, UHRF1, RNF220, ZNF580, CEP57L1, ZCCHC3, GRAMD4, NPIPB2, ZBTB4, AKAP11, DUSP19, RAB11FIP3, CCNF, ZNF696, KCNK6, ARHGAP15, DCAF6, ZNF524, DAP, C1orf115, ZIC1, B3GAT3, PLK5, PLIN4, SYT11, CPNE8, SLC52A2, PRDM16, CSRP2, SESTD1, PFN2, WASL, SRRM1, SLC16A1, GZMM, PPP2R3A, CEACAM16, JAM3, SFRP2, ZNF775, NDNF, WDR49, B3GAT2, FAM163B, INKA1, MGAT3, CLCN3, KHDRBS2, SNRNP70, CYP26C1, DGKI, ZNF316, PIAS4, SURF4, RGPD1, MAFK, TMEM151B, PPFIA3, SPICE1, PATE2, EMC10, EML2, MB21D2, ZNF587, UBE2Q1, SYT14, RMI1, MAPK11, IL9R, PRXL2A, SMN2, SLC1A3, YPEL2, MYMK, PANX1, KIF20B, LETM1, EEF1AKMT1, CD3E, ANKRD22, PIM3, CSNK2B, CBLB, SEC14L2, VAV3, TM9SF2, HSPB7, CEP170B, SIPA1L2, GPR55, TIGD5, FRA10AC1, APP, NT5DC1, KIF7, SLC25A15, RHOBTB1, TMUB1, TMEM250, PTPN3, CNOT4, POU4F1, ZFP3, TBC1D28, B4GAT1, SAMD15, TTF2, RETREG3, PDZD4, PRG4, FTSJ3, ZNF66, SQLE, MSX1, SEMA4C, FAM43A, MT1X, SAC3D1, NELFB, NFE2L3, ZDHHC7, SCUBE3, ABCF1, SCD5, ST13, NKAIN1, DAPK3, RNF125, NUCKS1, VPS4A, MBTPS2, ZNF469, TTC22, APOB, NFE2L1, SNPH, TMA7B, WNT16, WDR27, MIP, NEK8, TUFM, VPS72, RNMT, SLC35F4, DFFA, MON1A, CTTN, TRIB3, PREP, CCL4L2, STC2, MRPS6, SPSB2, TTC12, PDE7B, PLEKHA2, FUT7, PHF21B, MLC1, FAM78A, KDELR3, HMCN1, ADGRB2, SPRING1, CEBPA, CRISP2, C5orf34, PJA1, LEPR, SPECC1L, METTL2B, TADA2B, CD8B, CALB1, CALHM6, S1PR1, PRXL2B, FAM117B, LMNB2, SCRT2, INO80E, PRSS23, APH1A, USP5, HBG1, GKAP1, EHBP1L1, THOC6, PTPRU, SPN, PDE1C, GBP6, INAFM2, CYP20A1, CMKLR1, MVD, DNALI1, MEX3D, CCR8, ARID3A, MGAT2, ADAM28, DNAJB1, ATP2C2, ZNF585A, ZC2HC1A, TULP4, SMIM43, ADAMTS15, PFKFB2, SOX3, ARF6, ZNF121, COL4A3, PALM2AKAP2, AKAP6, RASGEF1A, RRP7A, ITGB5, UCK2, RHOXF2, GABRA3, LFNG, GPSM1, PRR33, ANO6, KISS1R, PIGF, LAMB3, VPS18, FAM153A, H2AC14, TMEM126A, SIT1, CCDC6, MXRA8, RGS13, PTPN11, CD177, PIP4K2B, PPP1R26, CDV3, MUC2, ELAVL2, FGF18, UBR7, NIBAN1, LMAN2L, FLACC1, MYBPC2, MYL4, METTL25B, OR56A4, TMOD1, SUV39H1, TMEM121

Column: mmc3.xlsx-Inf__vs_Inf-_male-ensembl_ID
Genes (294): ACER2, TULP3, ACKR4, ZCCHC3, PXMP4, SESTD1, SMIM35, NUCKS1, LGALS3, SPN, HNRNPA0, KCNMB3, BRSK2, CEBPA, ALKBH5, MYLK, DLG3, ADGRG7, PDE1C, RYR1, SLC52A2, MGAT3, APH1A, CSRP2, TRPM1, NIBAN1, TMEM185A, LEPR, CBLB, FAM43A, ABHD17A, PABPN1, GPATCH4, GNA15, ICA1L, SNRPD3, PIP4K2B, TSR2, CCR8, SPHK1, SEMA4C, PLXDC1, KRT7, KCNMB1, KLF10, OCLN, WDR49, UCK2, ADAMTS2, TRIM41, SH3TC2, DAP, B4GAT1, SLC15A3, PPP1R16A, ZNF768, FAM117B, TIMM9, SNX12, MAPK11, ZNF316, DYNLL2, ATG101, GRIA2, EBP, IL15, TSPOAP1, TMOD1, PJA1, ANK3, TTF2, OGFOD3, MGAT2, UHRF1, WDR54, HNRNPA1L3, OTUD7B, ZNF579, TRIM35, HDAC11, MCRS1, PLEKHF1, PCBP4, ZBTB47, RETN, GPR22, MOV10, LRRC20, TMUB1, SPECC1L, GIPC1, NELFB, ITGB7, FAM217A, P2RY11, ZNF121, S1PR1, NEK8, IER5L, EPS8L1, IFI44L, HAVCR1, C1orf216, MON1A, ANO6, PRKG1, ARID3A, WBP11, ATMIN, RAP2B, SLC25A25, PGLYRP4, KDELR3, RRBP1, FADS6, LURAP1, RAD21, PYGB, YOD1, RWDD2A, MRPS6, KAT2A, CCNF, CD8A, SEC24D, GRAMD4, NUDT16, ZBED6, NTN3, TMT1A, MFAP3L, KAT14, PRX, CCR4, RAB40C, TACSTD2, NLRP3, HDAC2, BBC3, MBD3, PDK2, FBXL19, WDR27, DNALI1, PFKFB2, C1orf115, KCTD1, GBP1, FGD2, CCDC141, S1PR5, ZC2HC1A, GFER, AP1S1, GPR68, HIC2, ZNF469, THOC6, ITPKC, SPTLC2, ATP8B2, ZNF208, GBP6, WDR82, CUL7, SOX8, NAALAD2, AKAP6, CTDSPL, RNF168, HNRNPA1L2, HBG1, MT1X, GIMAP6, UGCG, DVL1, CENPB, LAMP1, SAMD9L, SNPH, JAM3, UCP2, ZNF101, FBXL14, BTG1, TIPE1, ARHGAP30, DEFA3, PARP15, RTP4, CYP20A1, POFUT2, CRISP2, IFFO2, PPP2R3A, PAIP2B, POFUT4, ROM1, PGAP1, TCF19, SMN2, KBTBD11, ATP2C2, EIF4B, RMI1, ANKRD36C, INAFM1, SLC61A1, DBN1, RTL8C, IL21R, DFFA, UNC13B, CD163, INAFM2, SNN, PDE5A, PCBP2, JOSD1, OAS3, SERPINI2, SMAD9, TBC1D25, PALM2AKAP2, ZFP3, PTGDR2, C6orf47, LRRC4, TTLL1, HSPA1L, MSRB3, VHL, CPSF6, CPSF1, PPP1R26, TMA7B, IRF2BP1, FGFRL1, RNF220, MYH4, SLC25A15, EPSTI1, LRFN4, EIF2S3, SPSB2, TMEM102, NIBAN2, FBLIM1, RNF125, FUT7, CCDC80, B3GALT6, PRR33, HTRA1, C11orf65, RBM27, SAMD15, PANX1, LCK, B3GAT2, CAD, ZBED5, RTEL1, KLB, HMCN1, CD177, TSLIG3B, TRIM3, CHAC1, ICMT, ADORA2A, TNFAIP3, ZNF580, PTPN14, KCTD11, ALDH1B1, NIPAL3, MEX3D, ITGB3, FSTL1, CD80, SLC1A3, ZNF787, TUFT1, PDZD4, EMILIN1, FAM53B, PAQR7, ERVK3-1, TMEM250, VMA21, CD74, DHCR7, TIAL1

Column: mmc3.xlsx-Inf__vs_Inf-_male-gene_Symbol
Genes (296): DLG3, PGAP1, JOSD1, GPATCH4, TACSTD2, UCP2, S1PR1, PPP1R16A, ITPKC, GBP6, RTL8C, PALM2AKAP2, PTGDR2, GRAMD4, KCTD1, EIF2S3, SAMD9L, OAS3, SPECC1L, OCLN, NIBAN1, CD177, MYH4, SNPH, SNX12, HNRNPA1L3, SEMA4C, CCR8, RAB40C, VHL, TAS2R14, TSLIG3B, POFUT2, TRPM1, PRX, MBD3, TUFT1, PPP1R26, TSPOAP1, HSPA1L, PYGB, TMEM102, MRPS6, SPTLC2, ZBED6, NIBAN2, FAM217A, HAVCR1, ICA1L, PIP4K2B, GIPC1, ZNF121, EMILIN1, ARID3A, SH3TC2, PFKFB2, GPR22, YOD1, ADGRG7, HBG1, CRISP2, IL15, MT1X, NEK8, FAM53B, WDR27, ARHGAP30, LRRC4, PAQR7, FGFRL1, FBXL19, SMIM35, C1orf216, HDAC11, GBP1, KAT14, ATP8B2, RNF168, LCK, CAD, ITGB7, NIPAL3, UHRF1, PDE5A, CPSF1, SLC1A3, RAP2B, PTPN14, B3GAT2, HTRA1, ANKRD36C, ANO6, TMT1A, GFER, SNN, DNALI1, SERPINI2, PLXDC1, SPHK1, CHAC1, MOV10, HIC2, LOC102724971, TNFAIP3, PRR33, DYNLL2, UNC13B, FADS6, FAM43A, SMN2, CENPB, SPN, B4GAT1, EIF4B, CD8A, FUT7, ZNF768, DVL1, TSR2, INAFM1, TBC1D25, SPSB2, FBXL14, NUCKS1, ROM1, ALDH1B1, BBC3, SNRPD3, ADORA2A, IER5L, PCBP4, VMA21, ERVK3-1, GPR68, ICMT, CYP20A1, INAFM2, FSTL1, C1orf115, DFFA, IL21R, MON1A, ZNF787, C11orf65, WDR49, RAD21, RRBP1, JAM3, ZBTB47, MCRS1, ZCCHC3, CSRP2, OTUD7B, PAIP2B, MYLK, RTEL1, EPSTI1, HNRNPA1L2, PPP2R3A, PARP15, CCR4, CPSF6, MGAT2, SLC52A2, UGCG, IFI44L, PDE1C, BRSK2, NUDT16, PLEKHF1, DBN1, ALKBH5, KDELR3, RTP4, DAP, PDK2, CD163, MEX3D, S1PR5, LURAP1, ACER2, MFAP3L, FAM117B, TCF19, ZNF208, NAALAD2, KCTD11, GNA15, RNF220, CTDSPL, P2RY11, APH1A, AP1S1, PDZD4, TTLL1, NLRP3, ZNF580, IRF2BP1, NTN3, MAPK11, KCNMB1, ZNF316, MSRB3, EBP, TMUB1, SEC24D, NCOR2, WBP11, OGFOD3, PCBP2, DEFA3, RBM27, TTF2, CD74, ATMIN, SLC25A15, ZFP3, TMOD1, IFFO2, TIAL1, BTG1, RMI1, DHCR7, WDR54, ZNF579, WDR82, TRIM3, PANX1, AKAP6, RWDD2A, LRRC20, TRIM41, KAT2A, SLC15A3, RNF125, EPS8L1, RYR1, ZNF101, C6orf47, KLB, SOX8, TMEM185A, HNRNPA0, CCNF, ADAMTS2, LAMP1, ABHD17A, FBLIM1, ZBED5, SAMD15, PABPN1, NELFB, TRIM35, CD80, ZC2HC1A, PXMP4, TMEM250, CEBPA, RETN, LEPR, TIPE1, KLF10, THOC6, MGAT3, POFUT4, SLC25A25, LGALS3, SESTD1, HMCN1, ANK3, PJA1, ACKR4, KCNMB3, TULP3, SLC61A1, PGLYRP4, SMAD9, ZNF469, GIMAP6, GRIA2, HDAC2, B3GALT6, PRKG1, CCDC141, KRT7, ATP2C2, ATG101, ITGB3, TIMM9, UCK2, FGD2, CBLB, KBTBD11, CUL7, CCDC80, LRFN4
